Paper: PMC10999177
Gene lists read by software from the paper's tables and supplementary files (Rummagene). Names were converted to human gene symbols, whatever the organism studied; row order is not kept.

Column: MCO2-5-e543-s001.docx-0-Gene
Genes (73): PGK1, CYB5R4, CXCL8, KLF15, ANKRD30BL, S100P, PKN2, MICOS10-NBL1, BMP8B, TMEM170A, SGPP1, H3C15, LYPLA1, MAGT1, PSAT1, SMIM15, GCLM, NKX2-3, THBS1, GNAI1, NEK7, H2AC21, MPP4, DKK1, ZFHX3, LACTB2, HIF1A, LRRC40, SRFBP1, ANXA10, PRKAR2A, RNF138, CD2AP, VAMP7, AP1AR, SH3BGRL, CDK17, H2AC16, MAP4K3, PTX3, VRK2, H4C2, H1-5, KLF10, SNAI2, DNAJB4, PMAIP1, NIPSNAP3A, IFI44, MMP1, BCL2L11, ARSI, TEX101, MCTS2, COX7B, H3C3, CHAC1, TSPAN7, CYP1B1, GEM, RPL21, TAF13, AMIGO2, H3C2, TFPI2, RNF6, H3C14, DDX60, H1-4, PTHLH, ETNK1, MAFA, H2AC11

Column: MCO2-5-e543-s001.docx-0-Gene_1
Genes (96): UPK3BL1, CITED4, CDH24, CEMP1, SPON2, RHOV, CCDC159, VWA1, EMID1, ARHGAP33, TCF7L1, PALM, E2F5, ZP3, VAX2, DBP, EHD2, PYCARD, HOXB5, ANKZF1, KRT86, GAA, LRRC26, SRRM3, CKB, H2BC14, CERS4, BCDIN3D, COL18A1, UCHL5, SERPINA1, ADAM9, NRM, LRRC23, APOBEC3F, CNPY4, ITGA7, MYL9, UCP2, TNS2, HSF4, KRT7, SPEG, RBPMS2, IFITM1, CSGALNACT2, PPDPF, MXRA8, MYRF, FANK1, ADAMTS13, PERM1, PLA2G6, ZFAND1, ITGAX, CDK3, NPTXR, CSF2, TMEM44, GNB3, MMEL1, CAPS, ECHDC2, EBF4, RHOT1, CGREF1, CCDC24, TMEM200A, IFITM3, BIK, ZCCHC10, SNORC, ZCCHC24, NLGN2, TAPBP, MEF2B, MAGED4B, ITGA2, DMKN, NES, C20orf96, GSTM2, SLC35F5, HSPB1, ACBD4, EEF1A2, PARP6, HOOK2, IFIT2, MAD2L1, IFITM2, E2F2, LYRM9, CCDC78, OPLAH, PSD

Column: MCO2-5-e543-s001.docx-0-Gene_2
Genes (95): CHRNE, ANKS1B, WNT6, BCAM, LTB4R, ZNF385A, CTXN1, ZHX1-C8orf76, WFDC2, PRR22, TMEM59L, EIF4EBP3, CNFN, IGFBP5, ITGB2, MYO18A, SYTL1, CA11, EIF3CL, SAPCD1, NPIPB3, TUBB4A, TRAPPC9, IRF7, BCL3, CRIP2, SYTL4, OGDHL, TP53I11, TEAD2, RNF208, SEMA6B, SSC5D, SPAG4, ATP2A3, SULT1A3, YPEL1, SH2B2, TP73, PIANP, TRPM4, PLA2G4B, CFP, GGT5, SCX, C2orf81, UCN, OCEL1, NPIPB5, C16orf86, TAF9B, RHPN1, LGALS3BP, ACTA2, FADS2, GP1BB, SAP25, SLC29A4, UPRT, BSCL2, TFEB, CD14, ARRB1, CRLF1, PTGES, DEPP1, PCOLCE, CKMT1A, ADAMTSL4, PGF, ANG, ADORA1, PTPRCAP, IDUA, TMEM86B, COL1A1, C6orf52, CKMT1B, CA9, TMEM81, CSAD, NRTN, FXYD6, PCDHGC3, TNFRSF25, KRT81, SAMD10, ACTMAP, VEGFB, PTP4A3, THY1, CAPN12, SULT1A4, TCN2, B3GNT9
